Paper: PMC10806268 (part 101 of 167)
Source: Rummagene, which extracts columns of genes from supplementary tables. Genes are given as human symbols even where the study used another organism, and not in the table's order.

Column: mmc5.xlsx-h_all_v2022_1_Hs_symbols-Unnamed_346
Genes (548): ACKR4, ACSL4, ACTA2, ACTN2, ACVR1, ADAM17, ADAMTS18, ADIPOR2, AGER, AGO1, AHNAK, AJUBA, AKIRIN2, AKT1, ALB, ALDH1A3, ALG10, AMPD3, ANAPC1, ANG, ANP32E, ANXA1, ANXA4, ANXA8, APBB1, APEH, APLP1, APOC1, APOD, APP, AQP1, ARHGAP15, ARHGEF7, ARID1B, ARID2, ARNT2, ASCL1, ATG12, ATOH7, ATOH8, ATP2C1, ATP6V1B1, ATP7B, ATRX, AURKA, AZGP1, B9D2, BAG2, BAG5, BAK1, BAX, BCL2L1, BEST4, BGLAP, BMP4, BMP5, BMP8A, BNIP3, BRAF, BTK, BTRC, C2CD5, CACNA1C, CACNA1G, CAMK4, CARD9, CASK, CAV2, CAVIN1, CBLB, CCDC88A, CCL24, CCL5, CCN1, CCS, CD1A, CD70, CDADC1, CDK1, CEMIP2, CENPT, CENPX, CERS3, CFP, CHMP6, CHRNA9, CNIH2, COG2, COXFA4, CPEB3, CR2, CRLF1, CRTC1, CSRP3, CST7, CYFIP1, CYP26B1, CYP2J2, CYP39A1, DHX58, DIRAS2, DISC1, DMAP1, DNAH8, DNAI1, DNAJC11, DNAJC6, DUT, EBF3, EEF1A1, EEF2, EGLN1, ELAC2, ELAPOR2, ELMO1, EMC10, ENTPD7, EP300, EPGN, EPHB2, ERCC6, ERLEC1, ETV6, EYA4, F2RL1, F8A2, FADD, FAM89B, FANCG, FBLN1, FBXL22, FBXW7, FCGR3A, FCN2, FFAR4, FGA, FGF12, FGF13, FGF2, FGF5, FIGNL2, FIS1, FKBP1A, FKBP1B, FKTN, FOLR2, FOXC2, FOXG1, FOXP1, FSHR, FXYD5, FZD2, GAB2, GALNT3, GAPDH, GBA2, GDF2, GDNF, GEN1, GINS4, GIP, GJA1, GLRB, GLYATL2, GNAL, GNAQ, GNAT1, GOLGA6B, GOPC, GOT1, GPAA1, GPLD1, GPR161, GPR3, GPX1, GRB7, GRIP1, GRM6, GSK3A, GSTK1, GSTZ1, GTF2H3, GUK1, H2AB1, H2BC26, HCN1, HDAC2, HEXB, HEYL, HIBCH, HINT2, HIP1R, HLA-B, HLA-DQA1, HLA-DRB4, HMGB1, HMGCLL1, HMOX1, HMX2, HNRNPU, HOOK3, HRG, HSPA2, IDH1, IFNL1, IFRD1, IFT57, IGF2, IGFBP5, IKBKB, IL12A, IL5, ING4, INHBA, INO80, INPP4B, INSIG1, IRF1, IRF5, IRF8, IST1, ISYNA1, ITCH, ITGA1, ITGAM, ITGB1, ITPKB, ITSN1, JADE1, KAT2B, KAT6A, KCNA7, KCNE2, KCNK12, KCNMB1, KCNQ3, KDM4C, KEAP1, KIF20B, KIF3C, KIFBP, KIT, KLHL20, KLRC1, KLRC4, KMT2E, KNTC1, KRT13, KRT85, KRTAP12-1, L2HGDH, LARP4B, LAT2, LATS1, LCK, LDB1, LEF1, LGR6, LHFPL2, LHFPL5, LIF, LIMCH1, LMO7, LPL, LRP1, LRWD1, MAD1L1, MAGOH, MAGOHB, MAP10, MAP3K1, MAP4, MAPRE3, MARCHF2, MAT2A, MBP, MC3R, MC5R, MCM2, MCM7, MDM2, MED19, MED20, MICAL1, MINDY2, MKRN2, MMP11, MRAP, MRPS28, MT3, MTCH1, MTDH, MTMR3, MTMR8, MTOR, MYL3, MYLK, MYOT, NCOA6, NDEL1, NDRG4, NDUFB9, NEDD4, NEUROG1, NKAP, NKIRAS1, NLGN2, NLRC4, NOD2, NPPA, NR1D2, NR3C1, NR5A1, NRCAM, NRIP1, NRP1, NRXN1, NSMCE1, NSUN2, NTHL1, NTN3, NTRK1, NTRK2, NUDT16L1, NUF2, NUP98, OGDH, OPRD1, OPRM1, OR2M7, OR2T27, OR4F3, OR52E6, OR5K2, OR5M11, OR7A10, OR7G3, OR8D4, OR9Q2, OXT, P2RX3, PABPC1, PAK1, PAK6, PALM3, PCSK9, PDGFB, PDK4, PELO, PEX19, PGRMC2, PHGDH, PIEZO1, PIGT, PIGY, PIM1, PIP5K1C, PITPNM2, PLA2G3, PLAU, PLCB4, PLCG1, PLCG2, PLEC, PLS1, PLSCR1, PLXNA3, PML, POU3F4, POU4F2, PPARD, PPM1B, PPP1CA, PPP2R1B, PPP6R1, PRDX2, PRKCA, PRKCE, PRKD1, PRMT1, PSD, PSEN2, PSMD14, PTK2, PTK2B, PTPRK, PTPRS, RAB27A, RAB35, RAB3A, RAB3GAP2, RAB7A, RAB8B, RACK1, RAD21, RALA, RALB, RAMAC, RB1, RBM24, RBMY1F, REEP3, RFPL4A, RFX6, RGMB, RHOA, RHOH, RIGI, RIT2, RNASEL, RND2, ROCK2, ROR2, RPA1, RPP25, RPS27, RPS6, RPS6KA5, RPTOR, RSAD2, RUVBL1, SALL1, SCAP, SCO1, SCUBE3, SEC31A, SEMA7A, SEPTIN1, SEPTIN4, SERP1, SETD2, SETX, SH3GL1, SH3RF1, SHCBP1L, SHH, SIRT2, SIRT6, SIX1, SIX3, SLAMF1, SLC1A1, SLC22A1, SLC24A2, SLC25A14, SLC25A39, SLC46A2, SLC6A18, SLF2, SLITRK3, SMAD4, SMO, SNRPD1, SOX2, SP3, SPDYA, SPDYE3, SPHK1, SPIRE1, SRD5A2, SRF, SSPN, SSTR5, STAM, STAP1, STAT6, STC1, STING1, STK11, STOML2, STPG4, SVBP, SYNGR2, SYNM, TAAR6, TADA2A, TAF12, TAF7, TAP2, TBC1D15, TCN2, TCP1, TERT, TESC, TESK1, TET1, TFF1, TGFB1, TGFBR1, TGM2, TIPARP, TLR2, TMBIM1, TMOD4, TMSB10, TNIK, TNIP2, TNN, TOP2A, TOX, TP63, TPM1, TRAPPC3, TREM2, TRIM21, TRIM27, TRIM37, TRPC4, TRPM2, TRPV2, TRPV4, TRUB2, TSC1, TSPO, TSSK3, TTC21B, TTLL6, TULP1, TXNDC12, UACA, UBE2D2, UBE2Z, UGT8, UMOD, UNC5B, UNC5C, USO1, USP36, UTRN, VAPB, VEGFA, VIM, VKORC1, VNN1, WAC, WDR11, WEE1, WNT11, WNT5A, WNT7A, YES1, YME1L1, YWHAE, ZBTB1, ZDHHC20, ZNF423, ZNF721, ZSWIM8

Column: mmc5.xlsx-h_all_v2022_1_Hs_symbols-Unnamed_347
Genes (548): AARS1, AATF, ABCB7, ABCB9, ABCD2, ABL1, ACTN3, ACTN4, ADAMTS12, ADAMTS19, AGO3, AGXT, AIRE, AKAP17A, ALDH1A2, ALDOA, AMFR, ANG, ANGPT2, ANK3, ANKRD1, ANKRD11, ANXA2, APAF1, APC, APOH, APP, AQP11, AQP6, ARHGAP11B, ARHGEF2, ARHGEF39, ARL2, ARL5B, ASPHD1, ATAT1, ATF4, ATF6, ATF7IP, ATP5F1E, ATP6V1B2, ATP6V1C1, ATP7A, ATRX, AURKC, AVPI1, AZIN1, B3GAT1, BAG4, BCL10, BCL2, BCL2L2, BECN1, BET1L, BID, BIN3, BIRC5, BMI1, BMP7, BRAT1, BST2, BTN1A1, BYSL, CACNA1C, CACYBP, CALHM2, CAMK1, CAMK2D, CARD9, CASP3, CASP6, CAV1, CBL, CCDC66, CCL1, CCL7, CCT5, CD1B, CD38, CD44, CD46, CD6, CD74, CDC16, CDC42, CDC42BPB, CDK5RAP2, CDKAL1, CDKN1A, CDS2, CEACAM1, CEP131, CFAP100, CLDN1, COPZ1, CPLANE2, CRB2, CRBN, CTTN, CUL4A, CYP26B1, CYRIA, DACT1, DCSTAMP, DDR2, DEF6, DHX16, DHX34, DLG1, DLGAP5, DLL1, DLL4, DMAP1, DNAH9, DNAI4, DOCK10, DPYSL5, DUS2, DYNC2I1, ECHDC3, EDC3, EEF1A2, EGF, EIF2AK4, EIF4E2, EIF4G1, ENPP1, EPB41L5, EPHB2, EPHB3, EPS8L2, ERCC3, ERCC6, ERF, EXO1, EXOSC9, EXT1, F3, F8A3, FA2H, FADS2, FARP2, FASTKD5, FAT1, FBLN1, FBXL22, FBXO7, FCN1, FCN3, FETUB, FGA, FGB, FGF1, FGF13, FGF19, FGF8, FKBP1B, FLT1, FOLR1, FOXJ1, FOXL2, FOXO3, FOXS1, FRZB, GAA, GABPA, GALT, GAS2, GATA1, GCLC, GCM2, GCNT3, GDPD4, GHRL, GLB1, GNAL, GNAO1, GNG7, GNMT, GOT2, GPC3, GPHRA, GRB2, GREM1, GRID2, GSK3B, GTF2H4, GUF1, H3-3B, H4C3, HABP4, HDAC9, HEBP2, HECW1, HES1, HEXB, HIC2, HINFP, HK1, HLA-C, HLA-DQA2, HLA-DRB5, HMGB2, HOXA13, HRAS, HSD17B7, HSPA1A, HSPB1, HTR1A, HYAL2, ID1, IFNAR1, IFT57, IFT88, IGF1, IGFBP2, IGL, IL12B, IL18R1, IL1A, IL23A, IL36G, IL6, INPP5D, INPP5F, INS, INSR, IRF3, ISL1, IST1, ITGA11, ITGA2, ITGB1, ITGB3, JAK1, JPH2, KAT8, KCNA10, KCNN1, KCNS1, KCNV1, KIF18A, KIF1A, KIF23, KIF5A, KIRREL3, KLHL20, KLRB1, KLRC2, KRIT1, KRT1, KRT14, KRT86, KRTAP10-10, LAMA1, LILRA5, LPA, LRP2, LRRC8A, LY96, MAFF, MAG, MAGI2, MAPKAPK2, MAPT, MARS1, MBLAC1, MBTPS2, MCF2, MCM3, MDM2, MECOM, MED1, MEF2C, MEP1A, METTL21C, MIA3, MIB2, MMP2, MOV10L1, MRPL48, MRPS18B, MSH6, MT-CO1, MTCH2, MTM1, MTMR2, MTPAP, MUC21, MUL1, MX1, MYL6, MYO3A, MYOF, NALF1, NCF1, NCKAP1L, NCS1, NDST2, NDUFA5, NDUFB10, NDUFB11, NDUFS7, NEDD9, NFKBIZ, NIPAL4, NLGN1, NLRP1, NME7, NPNT, NPPB, NQO2, NRP1, NTN3, NTRK1, NTRK2, NUP62, OMD, OPRK1, OR13G1, OR1S2, OR2A42, OR2G6, OR2T35, OR51V1, OR52E8, OR52I1, OR5AR1, OR6C74, OR7A10, OSBP, OTUD4, OXT, OXTR, P2RX4, PABPC1, PAF1, PALM3, PANX2, PARS2, PAX6, PBK, PCNA, PCSK5, PCYOX1L, PDGFRA, PDHA2, PER2, PGC, PHC1, PIDD1, PIK3CG, PIK3R3, PINK1, PKD2L2, PLA2G10, PLCD1, PLCG2, PLG, PLOD3, PLPP6, PLXNA4, PLXNB1, PLXNB3, PPARA, PPBP, PPIA, PPIL1, PPP1CA, PPP1R14C, PPP2R3C, PRAMEF9, PRDX2, PRKAA1, PRKAG1, PROX1, PRRT1, PSD3, PSEN1, PSENEN, PSMB6, PTK2B, PTPN1, PTPN13, PTPRC, PTPRM, PTPRZ1, PYCARD, RAB3B, RAB41, RAC1, RAC2, RAD21, RALA, RALB, RANBP2, RARA, RASA3, RB1CC1, RBBP8, RBPJ, RBX1, RDH14, RELCH, REXO4, RGS2, RICTOR, RIF1, RMND1, RNASE12, RNF185, RPL23A, RPS28, RPS4X, RRP1B, RSAD2, RTKN2, RTN4RL2, SBNO2, SCARB2, SCNN1B, SCUBE3, SDC4, SEC22B, SEC62, SELENOK, SEMA3F, SEMA4G, SERPINA6, SETD1B, SETDB2, SFN, SFRP2, SH3GL1, SHANK3, SIX3, SKI, SLC12A6, SLC1A2, SLC29A4, SLC2A10, SLC39A12, SLC39A6, SLC39A8, SLC44A5, SLC7A1, SLC7A7, SLC9A1, SMARCAD1, SNAP25, SNRPD2, SNTA1, SNU13, SNX5, SORL1, SOX4, SOX8, SPDYE2, SPIDR, SPP1, SPRED3, SREBF1, SSNA1, SSTR2, ST6GALNAC4, STAT1, STAT2, STAT5B, STAU1, STOX1, STX11, STX1A, STX3, SUPT5H, SYNGR1, SYT10, SYT8, TAAR8, TAF2, TAF6, TAF9, TAL1, TAOK1, TAPBP, TBX18, TERT, TFAP4, TG, TGFB1, TGFB2, TGFBR3, THBS1, THRAP3, TIAM2, TIPE2, TJP1, TKTL1, TLR4, TLR9, TM7SF3, TMCO1, TMEM38A, TMIE, TMOD3, TNFSF4, TP63, TRIB3, TRIM49B, TRPC5, TSC1, TTK, TUBG1, TUBGCP4, UBE2D3, UBXN4, UBXN6, UFL1, USO1, USP13, UTRN, VAMP4, VCL, VDAC1, VGF, VIL1, VPS11, VPS35, VPS37B, WASHC2A, WDR48, WFDC10B, WLS, WNT10B, WNT4, WNT7A, WNT7B, XPO1, XRCC5, XRCC6, YES1, ZAP70, ZC3H12A, ZC3H12D, ZEB2, ZFP69, ZNF384, ZNF609, ZNRF2

Column: mmc5.xlsx-h_all_v2022_1_Hs_symbols-Unnamed_348
Genes (545): ABCC6, ABCC8, ABCE1, ABL1, ACADS, ACBD4, ACOX2, ACTC1, ACTG1, ACVR2B, ADAMTS1, ADAMTS10, AGO1, AGO4, AHCTF1, AHI1, AIF1, AK4, AKT1, AKT2, ALDH3B1, ALG2, ALKBH3, ALKBH4, ALOX5, AMBRA1, ANGPT1, ANKRD31, ANKRD6, AP3D1, APC, APEX1, APLP1, APOC2, APOE, APP, AQR, ARHGAP6, ARHGEF7, ARL2, ARL3, ASPN, ASXL1, ATAD3C, ATG14, ATG7, ATOH7, ATP2C1, ATP5MGL, ATP6V0B, ATP6V0C, ATP6V0D1, BANK1, BCHE, BCLAF3, BLK, BMP2, BRAF, C1QA, CALCR, CAMK2D, CAV3, CBARP, CBLN1, CCAR2, CCDC85C, CCDC88B, CCL11, CCL28, CCL3, CCL8, CCN1, CCNB1, CCNB3, CCR2, CD14, CD177, CD1C, CD300A, CD79A, CD84, CD8A, CDK1, CDK5R1, CEP192, CFAP69, CHFR, CHMP2A, CHRNA10, CHST15, CHTF8, CIC, CLEC7A, CLOCK, CLTCL1, COA1, COPG1, COPZ1, COXFA4, CRCP, CTDSP1, CTSA, CUL3, CUL7, CX3CL1, CXCL17, DAZ4, DDIT4, DEK, DLL1, DMRT1, DOCK7, DYNC1H1, EDA2R, EDAR, EFL1, EFNA1, EGLN1, ELMO1, ELOVL7, ENAH, ENKUR, ENPP1, EP300, EP400, EPB41L4B, EPHA2, EPHB4, EPRS1, ERAP1, ERC1, ERCC5, ERCC6L, ERG, ERRFI1, ETFBKMT, EXOC1, EXT2, EZH1, F8, FADD, FAT2, FBXL7, FCGR2B, FCN2, FDX1, FEN1, FFAR3, FGB, FGD3, FGF10, FGF11, FGF14, FGF2, FHL3, FHOD3, FKBP1B, FLRT3, FNIP1, FOXF1, FOXO1, FOXO3, FREM1, FSTL4, FYN, FZD8, FZR1, G3BP2, GABRR1, GAL, GATA1, GATA2, GATA4, GCLC, GDF2, GDF5, GDNF, GHRL, GID8, GJC2, GK, GLS, GNAQ, GNAS, GPAA1, GPD1, GPRC5C, GRAMD1A, GRIP1, GSK3A, GSN, GTF2A1, GUCY2D, H2BC1, H4C9, HCK, HCN1, HDGFL3, HFE, HGS, HK2, HLA-DMA, HLA-DQB1, HLA-E, HMCES, HMGB2, HMOX1, HRAS, HSD11B1L, HSF1, HSP90AA1, HSPA1B, HSPB7, HTR1B, ICMT, ID1, IFNAR1, IFT81, IGLL1, IHH, IL18, IL1B, IL23A, IL6R, INO80E, INPP5D, INSRR, IRF4, IRGM, ITGA2, ITGA2B, ITGB2, ITPR1, JAK2, KAT2B, KAT8, KCNA4, KCNB1, KCND3, KCNE2, KCNMB1, KCNQ2, KCNS2, KDM2B, KDM6B, KIF4B, KIF5B, KLC4, KLRC1, KLRC3, KMT5B, KNL1, KRT15, LAD1, LAMP3, LDB2, LGALS12, LGALS9, LHX8, LIPF, LMOD1, LORICRIN, LRP5, LRRC55, LSS, MACF1, MAN1A1, MAP1A, MAP1LC3B2, MAP3K12, MAPK1, MAPKAPK2, MBP, MCM4, MDK, MDM4, MEAK7, MED12, MEIKIN, MEIOC, MEOX2, MEP1B, MGST2, MKLN1, MKRN2, MMACHC, MMD2, MOCS3, MRPL42, MRPS23, MT-CO3, MTMR1, MUC13, MYADM, MYC, MYCBP2, MYLK, MYO6, MYRIP, NAA50, NCBP2, NCOA1, NDEL1, NDUFA6, NDUFAF2, NDUFC1, NEFH, NFE2L2, NLRX1, NMUR2, NONO, NOP9, NOS2, NPPC, NR2F2, NR4A2, NRBP2, NSUN3, NTRK2, NTRK3, NUAK2, NUP155, OBSL1, OGN, OPRM1, OR10AC1, OR10K2, OR1S1, OR2V2, OR4A47, OR52D1, OR52E4, OR5K1, OR6C3, OR8D1, OTOR, OXTR, P2RX1, P2RX5, P2RX7, P2RY12, PABPC1, PALLD, PALM, PBRM1, PCDH12, PDCD4, PDE1B, PDGFRB, PDHB, PEA15, PFKFB2, PHB1, PHOSPHO2, PIGP, PIK3CD, PJA2, PKD2, PLA2G6, PLCG1, PLCZ1, PLEKHM1, PLOD1, PLP1, PLS1, PODXL, POLR2D, POU4F2, PPARG, PPM1F, PPP1R15A, PRAMEF11, PRKAA2, PRKCD, PRKCQ, PRKD1, PRM1, PRMT1, PRRX1, PSMA6, PTK2, PTP4A2, PTPN1, PTPN11, PTPRB, PTPRJ, PVR, RAB11FIP2, RAB1A, RAB4A, RAD51, RAG1, RALB, RALGDS, RALGPS2, RAP1A, RAPGEF1, RBL1, RBM10, REPIN1, RET, RGS4, RHAG, RHCG, RHNO1, RHOB, RICTOR, RILPL1, RIMS1, RIPK4, RIPOR2, RNASE7, RNF14, ROR2, RPL7L1, RPP25, RSPH6A, RTKN2, SAV1, SCT, SEMA5A, SEMA5B, SERPINH1, SETDB1, SETX, SFN, SFTPD, SGCE, SH3GL2, SH3RF3, SHISA7, SHROOM2, SIRT2, SKI, SKIC8, SLC12A6, SLC1A3, SLC2A8, SLC30A1, SLC35E2B, SLC39A14, SLC7A11, SLC7A6, SLC9A1, SLCO3A1, SLF1, SLIT1, SMARCA2, SMARCD1, SMG8, SNRPD3, SOD1, SOX10, SOX8, SOX9, SPATA13, SPDYE21, SPINK7, SPINK9, SPINT1, SPRY4, SPTBN4, SRGAP2, ST6GALNAC4, STAC, STATH, STAU2, STK17B, STX16, STX1A, STX3, STX4, STXBP3, SULF1, SULT1C4, SUMO1, SUPV3L1, SVIL, SYK, SYNJ1, SYT7, TAAR1, TAF10, TAF7L, TAF9, TAGAP, TBK1, TBL1X, TESK1, TFDP1, TFEB, TFPI2, TGFA, TGFB1I1, TGFB3, TGS1, TH, THBS2, THY1, TLNRD1, TLR7, TMED4, TMEM184B, TMEM9B, TMOD2, TNF, TNFAIP3, TNK1, TPX2, TRIM14, TRIM72, TRPC6, TRUB2, TSPAN13, TSPOAP1, TSPYL2, TTN, TXNRD1, TYMP, UBE2E1, UGT1A1, UNC5B, UPF2, USO1, USP28, UVRAG, VASP, VEGFA, VIP, VPS33A, VPS4A, VTCN1, WARS1, WNT2B, WNT3A, WNT5B, WNT7B, XPC, YIPF6, YWHAB, YWHAZ, ZC3H12A, ZNF500, ZP3, ZW10

Column: mmc5.xlsx-h_all_v2022_1_Hs_symbols-Unnamed_349
Genes (540): ABCB1, ABCD2, ACACA, ACAP2, ACER2, ACOX3, ACTB, ACVR1B, ACVR2A, ADAD2, ADAM23, ADGRB1, ADGRF5, AGK, AGO2, AHCYL2, AHSG, AICDA, AKIRIN2, ALKBH8, ALOX5AP, AMPH, ANKRD31, ANLN, ANXA5, AP3B2, APTX, ARHGEF7, ARK2C, ARMC5, ARNT, ARPC5L, ARR3, ATF4, ATP5PB, ATP7A, B2M, B4GALT1, BAP1, BCL10, BCOR, BCR, BDKRB1, BEST1, BIK, BIRC2, BMPR2, BRD4, BST2, BTK, BUB3, C2CD5, CACNG5, CADM1, CALM1, CALR, CAMK2G, CAPG, CAST, CATSPER4, CAV1, CCDC57, CCL11, CCL5, CCND1, CCNY, CD14, CD19, CD1D, CD244, CD36, CD81, CDC6, CENPE, CEP57L1, CEP63, CER1, CFAP65, CIITA, CLDN1, CLDN11, CLEC7A, CLN8, CLPP, CLSTN1, CNOT2, CNOT4, COPG1, COX20, CRB2, CREB3L1, CSAD, CTU2, CXCR4, CYRIB, DACT1, DBNL, DDIAS, DDX4, DGKZ, DHX33, DHX35, DIXDC1, DLC1, DNA2, DNAJA1, DPYSL4, DUS2, DYNC1LI2, ECH1, EEF2, EFNA5, EIF2AK1, EIF4A3, ELAVL4, EMC10, ENKUR, ENY2, EPC1, EPHB6, ERCC6, ERH, ERN1, ERRFI1, EXOC2, EXTL1, EZH2, F12, FAF2, FARSA, FASLG, FASTKD2, FBL, FCER2, FCGR2B, FCGR3A, FDFT1, FER, FGF1, FGF11, FGF12, FGF13, FGF21, FGF22, FGF4, FGF9, FGG, FLNA, FLNB, FLRT2, FOXA1, FOXA3, FOXC2, FOXF2, FOXO1, FREM2, FRS3, FYN, G3BP2, G6PC2, GABRG3, GAD2, GALNT4, GALR2, GATA3, GCNT4, GDE1, GFRA1, GHDC, GK2, GNA12, GNAS, GNAT1, GPI, GPR4, GPSM2, GPX1, GRB2, GREM1, GRID2, GSDMD, GSN, GTF2A2, H3C12, HADHA, HAUS2, HAUS6, HAVCR2, HBEGF, HDAC3, HECW1, HELZ2, HIP1R, HLA-C, HLA-DPA1, HLA-DQB2, HLA-F, HMGA2, HMGB2, HNRNPD, HOPX, HPS6, HPX, HSP90AB1, HSPA1A, HSPA6, HSPB1, HTR1D, HYAL2, IARS1, ID2, IFNL1, IGF2, IHH, IL1A, IL1R1, IL1RN, IL2, IL21, IL6ST, ILK, INCENP, INSM1, INTS3, INVS, IRF5, IRGM, ITGA3, ITGAL, ITGAV, ITPR2, JAK2, JAK3, JHY, JMJD4, KANSL1, KCNC1, KCNE1, KCNQ3, KIF5C, KLHL25, KLRC2, KLRD1, KRIT1, KRT16, KRT19, KRT39, LATS2, LEP, LRP1, LRP1B, LRP8, LRRK1, LTA4H, LTC4S, MAD1L1, MAP1B, MAP2K1, MAP2K4, MAPK3, MAPRE3, MCF2, MCM3AP, MCM6, MDGA1, MED1, MED13, MEF2A, MEN1, MEPE, METAP1D, METTL25, MICU2, MID1, MKKS, MLH1, MLLT1, MMP14, MPC2, MRAS, MRPL23, MRPS33, MSH6, MYO9B, MYOD1, N4BP1, NANOS3, NAPEPLD, NCKAP1L, NDFIP1, NDRG4, NDUFA7, NDUFC2, NECTIN1, NEDD4, NEFL, NGDN, NINL, NLGN4Y, NOB1, NOS1AP, NOX1, NPM1, NPR1, NPTXR, NR1D2, NR4A3, NR5A1, NRP1, NTRK3, NTSR1, NUDT11, NUP133, NUP153, OAZ3, OCRL, OR10K1, OR10K2, OR10Q1, OR2A25, OR2B3, OR2T6, OR4C45, OR52E5, OR52H1, OR5H15, OR8B12, OR8D2, P2RX1, P2RX3, P2RX7, PACSIN3, PAQR9, PARD6A, PARP16, PCSK4, PDK1, PDX1, PEDS1, PFKL, PHF10, PHF20, PHF6, PHLDB2, PIK3CA, PKLR, PLA2G3, PLEKHG2, PLEKHM1, PLOD2, PLPP3, PLPP6, PLPPR4, PLXDC1, PLXNA1, PLXND1, PODXL, POLR2G, POU4F3, POU5F1, PPARA, PPARD, PPIAL4F, PPP1R15A, PPP1R3E, PPP1R9B, PPP2R5E, PPP6R2, PRAM1, PRAMEF6, PRDX6, PRKAA2, PRKAG3, PRKCE, PRKCQ, PRKCZ, PRKN, PRMT2, PROK2, PRUNE1, PTCD3, PTPN11, PTPN2, PTPRC, PTPRS, RAB11A, RAB11B, RAB21, RAB5A, RAB7A, RAD23A, RAD51C, RAG2, RALGAPA1, RALY, RAN, RAP1A, RB1, RBL2, RBM4B, RBPJ, RETN, RILPL1, RNF11, RNF20, RNF213, RNFT1, ROBO1, ROR1, RTN4, RTRAF, RUFY4, SAMHD1, SASH3, SCD5, SCRIB, SCTR, SDC4, SELENON, SERPINB7, SH3BP4, SH3GL3, SHANK2, SHISA7, SHISA9, SKIL, SLAMF1, SLC13A2, SLC15A5, SLC16A3, SLC17A7, SLC22A13, SLC30A2, SLC31A1, SLC4A3, SLC8B1, SMARCA4, SNAP25, SNRPE, SNW1, SNX10, SOCS1, SOCS5, SOD2, SOX10, SOX11, SOX18, SPANXB1, SPART, SPDYE5, SPINK14, SPINK4, SRF, SRP68, ST3GAL4, STC1, STK17A, STOX1, STRADB, STX10, STX3, STX4, SULT1B1, SUN3, SYCE2, SYK, SYNE2, SYNJ2, SYT12, SYTL1, TACR1, TAF1, TAF11, TAF12, TAOK3, TAT, TBCA, TBP, TECPR1, TEKT2, TERF2, TFB2M, TFPT, TFRC, TGFB1, TGFBR1, THBS3, TIAM1, TIAM2, TICAM2, TIE1, TIMP1, TLR4, TMEM106B, TMEM127, TMEM163, TMOD1, TMSB10, TNFRSF11B, TNFRSF14, TNFSF18, TNS2, TOP3B, TOR4A, TP53, TRAM1, TREM2, TRIM35, TRIML2, TRMT10C, TRPC1, TRPV4, TUBGCP4, TWIST1, TYRO3, UBE2E2, UBE2L5, UBE2S, UCN, USP29, USP37, USP47, USP6, USP9X, UTP11, VCL, VMA21, VPS16, VPS4B, WNT1, WNT10B, WNT5A, WNT9A, XRCC3, YWHAE, YWHAZ, ZBP1, ZBTB20, ZC3H13, ZNF675

Column: mmc5.xlsx-h_all_v2022_1_Hs_symbols-Unnamed_350
Genes (544): AAK1, ABCB7, ABCC8, ABCD1, ACD, ACOD1, ACOT9, ACR, ACTG1, ACVR2B, ACY3, ADAM17, ADNP, ADPRS, AFG1L, AGAP6, AGO2, AK9, AKT2, AMHR2, ANG, ANGPTL3, ANK1, ANKRD39, APEX1, APLP1, AR, ARG1, ARHGAP44, ATF5, ATP1A1, ATP2A1, ATP6V1G1, AURKB, AVPR1A, B4GALT4, BANF1, BAX, BBS2, BECN1, BHLHE40, BIRC3, BMAL1, BNIP1, BOK, BRD1, BUB1, CACNA1S, CACNG4, CAPN1, CAPN2, CAPRIN2, CARD8, CASC3, CASP3, CAV3, CBFA2T3, CC2D1B, CCDC62, CCL13, CCL7, CCND1, CCNE1, CCNY, CCT5, CD151, CD1E, CD27, CD3E, CDC20, CDC7, CDHR3, CDK5R1, CDK5RAP1, CDK5RAP2, CEMIP, CEP131, CEP55, CFAP263, CFH, CHMP2A, CHRNA10, CHTF8, CKAP2, CLASP2, CLEC6A, CNGB1, CNOT3, CNOT6, CORO1B, CPAP, CPNE1, CRLF3, CSRP3, CUL9, CXCL10, CYBB, DAXX, DEDD2, DENND4B, DGKE, DHX38, DLX1, DMTN, DNAJC6, DNM2, DOCK11, DOCK4, DOK4, DOK6, DPM1, DUOX1, DYNAP, DYNC1H1, DZIP1L, ECHS1, EEF2K, EGF, EIF2D, EIF6, ELOVL7, EML3, EML4, EMSY, EPO, EPOR, ERCC1, ESD, ESR1, EXOC3L4, EXOSC4, EXTL3, F11R, FABP4, FAM20C, FBXO11, FBXO9, FBXW7, FCER1G, FGB, FGF1, FGF10, FGF13, FGF18, FGF2, FGF7, FGFR1, FGR, FHIT, FKBPL, FKTN, FOS, FOXA3, FOXC1, FOXF1, FOXO3, FREM3, FSCN2, FTH1, FUT1, FZD5, G6PC2, GATA3, GATC, GCG, GDF2, GFRA1, GGN, GJA1, GNAT2, GNAZ, GNG2, GPC3, GPLD1, GPR137, GPR68, GRB7, GRHL1, GRIPAP1, GRN, GRXCR1, GTF2H2, H4C1, HASPIN, HEXB, HGS, HK3, HLA-DPB1, HLA-DRA, HLA-E, HLA-G, HOXA2, HRAS, HSPA12B, HSPA1B, HSPA1L, HSPA8, HTR1A, HTR1E, HTR2A, ID3, IFNK, IGFBP1, IL11, IL1A, IL1B, IL1RAP, IL21, IL4, IL4R, ING4, INHA, INPP5J, INPP5K, INSIG2, IRF7, IRS1, IRS2, ITGA4, ITGAM, ITPR1, ITPR3, JAK3, JAZF1, KARS1, KCNC2, KCNH2, KCNJ14, KCNS3, KDM6B, KIF2C, KIF5A, KL, KLHL10, KLHL9, KLK3, KLRC3, KMT2A, LAMA2, LATS1, LCP1, LDLRAD4, LGALS1, LRP6, LRRC43, LRRC8E, LTK, MACROH2A1, MAGI2, MAP2, MAP2K1, MAP2K2, MAP3K13, MAP3K7, MAPK15, MAPK9, MBD2, MCM2, MCOLN2, MDM2, MED1, MEF2C, MEIOC, METTL3, MFSD1, MGARP, MGMT, MICAL1, MIS12, MKI67, MKKS, MKS1, MLLT3, MMRN2, MNAT1, MOV10, MPC1, MPHOSPH8, MRPL12, MRPL13, MSH2, MYCBP2, MYL11, MYOG, N4BP1, NALCN, NANOS1, NANOS2, NCOA5, NDE1, NDUFA8, NDUFS1, NECTIN2, NEDD4, NEUROD2, NKX2-8, NLRP6, NOX1, NPLOC4, NPR2, NR1H4, NRARP, NSFL1C, NUBP1, NUDT15, NUMA1, ODAD4, OGG1, OPHN1, OR10G8, OR10K1, OR13J1, OR1L4, OR2J1, OR56A3, OR5B17, OR5H14, OR6Y1, OR8B4, OR8G5, OR8H1, ORM1, OTX2, P2RX3, P2RX4, P2RY1, PAPSS2, PARL, PCSK1N, PDGFRB, PDK2, PDPK1, PDZD2, PELO, PEX5L, PFKM, PGAP2, PGLYRP1, PIAS4, PIH1D1, PIK3C2A, PIK3CD, PIP4P1, PKD2L2, PKM, PLA2G2F, PLAA, PLAT, PLCB1, PLOD3, PLS1, PNPLA8, PPARA, PPARD, PPARG, PPP2CA, PPP3CA, PRAMEF5, PRKACA, PRKAG2, PRKDC, PRPF19, PRPF40B, PSMB7, PSMC1, PSMC3IP, PSMD12, PSME4, PTCD1, PTEN, PTF1A, PTPN2, PTPRC, PTPRH, PTPRN, RAB11FIP2, RAB1B, RAB39A, RAB5B, RAC1, RAD23B, RAD51B, RALGAPA1, RANBP1, RAP1B, RARA, RASAL3, RDX, RERGL, RET, RGN, RGS9, RHOA, RHOBTB3, RIMBP2, RIPK2, RIPPLY1, RNF180, RNF207, RNF6, ROBO1, ROCK1, ROR1, ROR2, RPH3A, RPLP1, RPS10, RPS6KA1, RRAD, RRAGC, RTCB, RTF1, RYR1, SAMD4B, SARM1, SARS2, SART1, SCG2, SCUBE1, SDC1, SEC11A, SEC24D, SEC61A1, SEMA4A, SEMA6A, SESN2, SETD3, SGK3, SHISA9, SHPK, SHROOM2, SIRT2, SKOR2, SLA2, SLC16A6, SLC1A4, SLC30A3, SLC39A14, SLC7A11, SLIT2, SLN, SMAD3, SMARCB1, SMC1A, SMURF1, SNAI2, SNRPF, SNTG2, SOX11, SOX18, SOX8, SPATA6, SPEF1, SPEF2, SPHK1, SPI1, SPINK8, SPINT1, SPOCK2, SPRTN, SRGAP2, SRSF1, SRSF7, SST, ST14, ST8SIA2, STMN3, STRA8, STX4, STXBP1, SYNGAP1, SYT12, TACR1, TAF12, TAOK2, TARBP2, TAT, TBATA, TBC1D23, TBC1D32, TBCC, TBX2, TCTA, TGFB1, TGFB2, TGFBR2, THBS4, THOC3, TIMP1, TIMP4, TLE1, TLR2, TMCC1, TMSB4X, TNPO1, TPR, TPRN, TRIM11, TRIM23, TRIM32, TRMT10C, TRPC3, TRPV4, TSN, TSPO2, TTLL10, TUBB2A, TUBG2, TUBGCP4, TYMS, UBB, UBE2G1, UQCRC1, URI1, USH2A, USP21, USP37, USP9Y, VAMP7, VDAC1, VEGFA, VIL1, VIP, VPS11, WASF1, WDR62, WDR82, WFS1, WNT4, WNT7A, WNT9B, XRN1, YWHAG, ZC3H12A, ZC3H12C, ZDHHC1, ZDHHC11, ZDHHC3, ZFAND2A, ZNF16, ZNF385A, ZNF438, ZNF658, ZRANB1

Column: mmc5.xlsx-h_all_v2022_1_Hs_symbols-Unnamed_351
Genes (542): ABCA1, ACOT11, ACSL5, ACSM5, ACTB, ACTG2, AFDN, ALDH3A2, ALKBH1, ALOX5, ALX3, ANAPC15, ANG, ANGPT1, ANGPT2, ANGPTL3, AOC1, APOBEC1, APOBEC3C, APOC1, APOC3, AQP1, AR, ARG2, ARHGAP44, ARHGAP45, ARHGEF11, ARHGEF5, ARHGEF7, ARMC12, ARRB2, ASMT, ATF3, ATOX1, ATP13A2, ATP1A2, ATP5MC1, ATP5MC2, AXIN1, B4GALT3, BAIAP2L1, BARD1, BAZ1B, BBS10, BBS4, BBX, BCL2, BIN1, BLOC1S6, BMAL1, BMP4, BNC2, BRD1, BRIP1, BRK1, BTK, BUB1B, C14orf39, CACNB4, CADM1, CAMK4, CAPG, CAPN3, CAPN6, CARD11, CARD14, CASP3, CC2D2B, CCDC40, CCL14, CCL8, CCT3, CD14, CD80, CD84, CDK16, CDK19, CEP152, CEP44, CHCHD2, CHMP4A, CHRNB4, CITED1, CLIC4, CLRN1, CLTCL1, CNOT4, CNOT7, COLEC12, COPG2, COQ3, COQ5, COX7A2L, CPAMD8, CRIPTO, CROT, CTSV, CUL9, DAGLB, DAND5, DCTN4, DDI2, DDR2, DDX1, DDX46, DESI1, DGKD, DHCR24, DHRS7, DHX29, DISC1, DKK1, DLX2, DNAJA3, DNAJC5, DNAL1, DNM2, DOK2, DOP1A, DPM2, DRG2, EFNB2, EGFR, EIF1AX, EIF2AK3, ELOB, EMC9, ENPP2, EPGN, EPRS1, EPS8, ERCC6L, EREG, ERN1, ESR1, ESR2, EZR, F2, FAAP20, FABP4, FAM20A, FANCA, FBP1, FGF1, FGF10, FGF12, FGF14, FGF2, FGF4, FGFR2, FGG, FHL1, FLT4, FNDC5, FOLR1, FOSB, FOXC1, FOXD1, FOXO3, FRMPD1, FXN, GABBR1, GCGR, GDAP1, GIT1, GJA4, GJC2, GMEB2, GNA12, GNAI1, GNB1, GORAB, GPC1, GPX1, GRB10, GRB2, GREM1, GUCY1A2, H2BC11, H3C7, H4C11, HES1, HFE, HGF, HILPDA, HLA-DRA, HLA-DRB1, HLA-G, HLTF, HNF4A, HPCA, HRG, HS3ST5, HSP90AA1, HSPA1A, HSPA4, HSPA8, HSPA9, HTR1F, HTR2B, ID4, IFT56, IGF1R, IGFBP3, IHH, IL12A, IL13, IL1B, IL1RN, IL2, IL33, IL4R, IL6R, ING1, INPP5A, INTS11, IP6K2, ISL1, ITGA5, ITGB1, ITGB6, ITPR2, IYD, JAG1, JCAD, JUP, KCNA1, KCNC3, KCNIP4, KCNMB3, KDM6B, KIF14, KIF20B, KIF5B, KLC2, KLHL10, KLRD1, KRT17, KRT75, KXD1, LAMA3, LAMP3, LARP4B, LGALS3, LIN7A, LONP2, LPIN1, LRIG2, LRP5, LRP8, LRRC1, MAP2K2, MAP2K6, MAP4K4, MAP6, MAPK13, MBD2, MBTD1, MCM3, MECP2, MED1, MEFV, METTL3, MIF, MINK1, MMP28, MNAT1, MPIG6B, MRPL18, MRPL58, MRPS12, MSN, MTDH, MTLN, MTMR2, MTMR6, MTOR, MYADM, MYO18B, MYOCD, NAAA, NCBP2, NCR1, NDUFA9, NDUFS2, NECTIN2, NELFE, NELL1, NF2, NKX2-1, NKX2-8, NLGN1, NLGN3, NOD2, NPAS4, NPC1L1, NPR3, NR3C2, NT5E, NUDT9, NUMB, NUP42, OLFM2, OPA1, OR10G8, OR2J3, OR51E2, OR56A5, OR5B21, OR5H14, OR5H15, OR5T1, OR6K3, OR6Y1, OR7A17, OR9G4, ORM2, OTX2, OXT, P2RX4, P2RY13, PAFAH1B2, PAK1, PAM, PANK2, PARP9, PBX3, PCM1, PCSK1N, PDCD1, PDCD1LG2, PDCD4, PDE3A, PDK3, PDPK1, PEAK3, PEX11G, PFN2, PGPEP1, PIK3CA, PIP5K1A, PIWIL2, PLA2G1B, PLA2G2E, PLA2G3, PLA2G4D, PLEKHA3, PLS3, PLXNA4, PLXND1, PODXL, POFUT3, POLR2J, POU3F2, POU3F4, POU4F2, PPARD, PPIAL4E, PPP1CA, PPP1R26, PPP1R42, PPP2R1A, PPP2R3C, PPP3CA, PRAMEF7, PRAMEF9, PRDX2, PRKCA, PRKG1, PRSS1, PSMB7, PSMC5, PTAFR, PTGER3, PTPA, PTPN11, PTPN14, PTPN6, PTPRJ, PTPRN2, PTTG1, PXN, RAB11B, RAB11FIP2, RAB13, RAB15, RAB1A, RAB23, RAB3GAP1, RAB8A, RABGEF1, RAC3, RAD51D, RANBP2, RAP1GAP, RARA, RASGEF1A, RBM38, RBX1, RFPL1, RGCC, RHOBTB3, RHOC, RIOK2, RIPK1, RIPK2, RNF10, ROBO1, ROR2, RPA4, RPL10A, RPS24, RPS3, RPS6KA1, RPS6KL1, RSAD2, RSPH9, RSPO1, RTKN2, RYR2, SARS2, SCGB1A1, SCRIB, SCYL1, SDC4, SEC24B, SEMA3G, SEPTIN7, SERP1, SERPINE3, SFRP1, SHB, SIPA1, SIRPG, SKIC8, SLAMF1, SLC16A5, SLC17A6, SLC1A1, SLC1A5, SLC22A13, SLC30A4, SLC39A3, SLC60A2, SLC9A4, SLX4, SMAD3, SMARCC1, SMPD1, SMURF1, SNAI2, SNAP25, SNCA, SND1, SNRPG, SNX33, SOCS1, SOX12, SPATA19, SPECC1L, SPHK2, SPP1, SPPL2B, SRC, SS18, STAT5B, STXBP1, STXBP2, SUN2, SVBP, SWAP70, TACR2, TARBP2, TBC1D13, TBC1D28, TBC1D4, TBCCD1, TBCD, TBL1X, TBX5, TENT4B, TGFB2, TGFB3, THBD, TIMM22, TIMP1, TLE2, TLR2, TLR3, TLR8, TMEM126B, TMEM203, TNFAIP1, TNFRSF18, TNFSF11, TNFSF12, TNFSF14, TNFSF18, TNRC6C, TRIB3, TRIM27, TRIM32, TRIM72, TRIM8, TRPC4, TRPV4, TSNAX, TSPAN13, TSPO, TUBA3E, TXN2, UBE2B, UBE2G2, UBQLN2, UCN3, UQCRB, UQCRFS1, USP11, VCP, VDR, VGLL4, VPS35, VPS54, VSTM2A, WASL, WDR62, WNT11, WNT2, WNT4, WT1, XAB2, XCL2, XRN2, YJU2, YWHAE, YWHAZ, ZC3H12A, ZC3H4, ZDHHC24, ZFP36L1, ZNF207, ZNF485

Column: mmc5.xlsx-h_all_v2022_1_Hs_symbols-Unnamed_352
Genes (535): AAAS, AAK1, ABCD3, ACAD11, ACIN1, ACTL6B, ACTN2, ADAM9, ADGRV1, ADIPOQ, AFAP1, AGO2, AHI1, AIM2, ALAD, ALDH3B2, ALKAL2, ALPL, AMBRA1, AMELY, ANKRD33, ANKZF1, ANO2, APLF, ARG1, ARHGAP28, ARHGAP35, ARHGDIA, ARRB2, ASPH, ATF2, ATP1B1, ATP2C2, ATP5F1A, ATP5MC3, ATP6V1H, ATXN2, ATXN3, ATXN7L3, B4GALT2, BARD1, BAX, BBS1, BCAS3, BCL2, BEST1, BIRC2, BMP5, BOD1L2, BPTF, BTG1, BUB3, C14orf39, CAB39, CACNA1H, CACNB1, CACNB4, CACNG5, CALCA, CALM2, CAPZA1, CCAR2, CCDC92, CCL11, CCL15, CD1D, CD276, CD28, CD86, CDC25A, CDC7, CDK5R1, CEBPB, CELF6, CENPO, CER1, CFAP157, CGA, CLDN5, CNNM2, CNOT11, COG2, CPEB3, CRADD, CT45A2, CXCL10, CYB5R2, DAGLA, DBNL, DCSTAMP, DCTN3, DCTN5, DDIT4, DDX3X, DDX49, DEFB114, DEFB126, DERL1, DESI1, DLD, DLL4, DLX3, DMAC2L, DNMT3A, DNMT3L, DOCK5, DPP8, DTYMK, DYDC2, DYNLL1, DYRK4, DYSF, EDN1, EFEMP2, EGFR, EGR1, EHMT2, EIF2AK3, EIF2AK4, EIF2S1, EIF4ENIF1, ENO4, EPGN, EPRS1, ERBB2, ESR1, ESRRA, EXO1, EXOC1, F2R, FANCD2, FBXL4, FBXW8, FCER2, FDX1, FER, FGD2, FGF13, FGF2, FGF3, FGF8, FGFR2, FGR, FHL1, FIG4, FIS1, FKBP1A, FLNA, FLVCR1, FOXD4, FOXF2, FOXO3, FOXO4, FOXP1, FSCN1, FUNDC2, FZD1, FZD5, FZR1, GABRA1, GALNT7, GASK1B, GATA1, GCH1, GDNF, GJA1, GJA5, GLA, GM2A, GNRHR, GOLGA2, GOLIM4, GORAB, GPC2, GPER1, GPR35, GPRC5B, GRB14, GSTO1, GUCA1A, GYG1, GZMB, H2BC11, H3C4, H4C4, HERPUD1, HHEX, HIPK2, HLA-DRB1, HLA-DRB3, HMGN3, HMOX1, HORMAD1, HOXA9, HOXB1, HSF1, HSP90AA1, HSP90AB1, HSPA1B, HSPA5, HSPD1, HTR2A, HTR2C, HYDIN, IDH1, IFT57, IGF2R, IGFBP4, IL12B, IL13, IL1A, IL1RAP, IL2, IL27, IL2RA, IL33, IL6, ING4, INPP4B, INSIG1, INSR, INTS11, IQSEC1, ISL1, ISYNA1, ITGA7, ITGAV, ITGB1, ITGB1BP1, ITGB2, ITPR3, IVL, JAM2, JPH3, KCNA1, KCNA2, KCNC4, KCNE2, KCNK4, KDM1B, KDM4E, KIF21A, KIF26B, KISS1, KLF4, KLHL10, KNSTRN, KRIT1, KRT77, LAMA4, LARP1B, LCE4A, LEPROT, LMTK2, LNPK, LRRC26, LSM1, LSM4, LTN1, LYN, LZTFL1, M6PR, MAD2L1BP, MAGI2, MAP2K1, MAPK1, MAPK8IP2, MAPRE3, MAPT, MCM4, MET, METTL14, MKI67, MLPH, MLST8, MME, MOCS1, MR1, MRPL15, MST1, MTMR7, MTSS2, MUC5B, NANOS2, NAV3, NCS1, NCSTN, NDRG1, NDUFA10, NDUFA12, NDUFS3, NEB, NECTIN4, NELL2, NF2, NFIA, NFKBID, NIPBL, NKX1-1, NLRC4, NOG, NOP53, NOVA1, NPBWR2, NR4A3, NRF1, NRG1, NRP1, NRP2, NSUN2, NT5C, NUDT7, NUP153, ODF2, OPHN1, OR10A6, OR10G9, OR10J4, OR13C2, OR13G1, OR14J1, OR51B5, OR5A2, OR5K3, OR5T2, OR6K3, OSBPL3, OSMR, OVGP1, P2RX3, P2RY1, PACSIN1, PAFAH1B1, PAFAH1B2, PAK2, PANK1, PANX1, PARD3, PC, PCID2, PDE5A, PDGFB, PDK4, PF4, PFN3, PHLDA1, PIK3C3, PIK3CG, PLA2G4A, PLA2G7, PLSCR1, PMEPA1, POT1, POU3F3, PPARG, PPM1E, PPP3CB, PRAMEF10, PRAMEF25, PRDX2, PRKCD, PRKG2, PRSS12, PSAP, PTN, PTPN11, PTPRO, PUS7, PYY, RAB27A, RAB31, RAB3B, RALA, RANGAP1, RAP2A, RB1, RBFOX2, RCN3, RCOR1, RDX, RELA, RFTN1, RGCC, RGN, RHOA, RIC8B, RILP, RIOK1, RMDN1, RND2, RND3, RNF152, RNF167, RNF220, RNF4, ROBO2, ROS1, RP1, RPL39, RPS3, RSPO3, RYK, RYR3, SARM1, SCO1, SDCBP, SEC61G, SELENOI, SEMA5B, SEMA7A, SERPINB12, SFRP1, SFRP2, SGSM3, SHANK1, SHANK2, SHH, SHPK, SHPRH, SIAH2, SIN3B, SLC16A4, SLC16A8, SLC1A2, SLC1A6, SLC27A1, SLC4A10, SLC7A1, SLIT2, SLITRK5, SMAD7, SMARCA4, SMARCAD1, SMARCC2, SMC5, SMN2, SNAP91, SNAPC1, SNAPIN, SNRPN, SOD2, SP1, SPATA13, SPINK6, SPOCK1, SPOP, SRF, SRI, SRPX2, SRSF5, STAT1, STAT6, STK3, STK39, STXBP3, SUN2, SYK, SYN3, TAC4, TACR1, TBCE, TBX20, TBX6, TDRD6, TEK, TENM2, TERT, TFAP2A, TGFB3, TGFBR1, THAP7, THBS1, THG1L, THY1, TIMP2, TLE3, TLR4, TLR9, TMBIM6, TMEM102, TMEM177, TMEM38A, TNF, TNFRSF12A, TNNT2, TPX2, TRAK1, TREM2, TRIB2, TRIM46, TRIM73, TRIP13, TRPC5, TSC1, TSC2, TTC39A, TUBAL3, TUBB2B, TUBGCP4, TWSG1, UBE2H, UBE2J1, UBE2K, UCHL1, UPF3B, UQCRC1, UQCRH, UROS, USP9X, UTRN, VAMP2, VAMP3, VASP, VEGFD, VPS11, VPS13A, VPS33A, VPS72, WAS, WASHC2A, WDR12, WDR41, WEE2, WNT3A, WNT5A, WRAP53, XPO7, XRCC6, YARS1, YWHAH, YY1, ZC3H12D, ZDHHC23, ZNF185, ZNG1E
